Paper: PMC9459299
Gene lists read by software from the paper's tables and supplementary files (Rummagene). Names were converted to human gene symbols, whatever the organism studied; row order is not kept.

Column: CAS-113-3120-s001.xlsx-Fig_2B-Genenames
Caption: Details of excitation and emission wavelengths as well as voltages are described in the **Supplementary Materials and Methods**  Appendix S1  Click here for additional data file
Genes (1915): RPS25, ABCE1, MYH9, ITGAV, ADPRS, SORD, SMS, SEC13, TRIP10, IMPA1, GRB2, HNRNPK, PTPRA, PIP, PPA1, CDC50B, GSTM2, KPNB1, CKB, ERP44, PSMC5, SLPI, SECTM1, TIMP1, MAN2B1, ATP6V0A1, CSK, ABCC1, PHGDH, SEMG2, TGM4, SLC26A11, HAGH, NAPG, ISG15, ATP1A1, LRRK2, EIF5A, DDC, TMPRSS2, AKR1A1, FBL, TNFAIP2, SUGT1, PRXL2A, EFHD2, LYN, NRAS, SPRR1A, EPN1, PSAT1, ADSL, CRYAB, SFPQ, RNASE2, RTKN, A2M, DNAJA2, CDH1, ILF2, SERPINH1, CCNYL1, LGALS9, TUBB3, UBL3, TUBB4B, GNG7, RPL7A, IRGQ, CTSZ, EML4, HSD17B10, GPI, H2AC14, ARHGDIB, C4BPB, PSMD5, RAB27A, TMC5, S100A11, SLC26A4, GPX4, CDHR2, RPL7, PPP1CC, GPNMB, CMBL, PPP3CA, PRDX5, DCDC2, MUC13, PRDX6, ZNF445, PTGES3, IARS1, OLFM4, DNAJA1, BASP1, SYTL2, STIP1, FLII, SLC22A4, PARD6B, TPM4, PGP, PACSIN2, RPL6, HSP90AA1, LIN7C, TMEM256, EEF1A2, SCAMP2, RPL19, ACY3, CCS, APMAP, YWHAH, COTL1, MSN, GGACT, PGK1, MPRIP, DNM1L, MELTF, RBP2, SWAP70, OXSR1, C1S, HM13, DNASE1, SND1, COPB2, PLTP, ANGPTL2, CPT1A, GC, HNRNPA3, PRPS2, YWHAB, RARS1, LRCH1, SIAE, VNN1, DSP, GCHFR, SLC36A2, DHX9, P4HA1, PGRMC2, RTCB, PRKCSH, GDPD3, MYO1B, LAMTOR5, CFH, QDPR, SHANK2, APOD, UBE2N, C2, ATP5PO, FOLR1, SMIM22, SEPTIN8, RAP2B, LGALS8, RPL12, ECHDC1, CA4, COPS6, PTER, THEM6, BUB3, SNRPD3, EPHA2, KIF12, INPP5A, SBDS, MYL6, PDIA4, SCARB2, ARPC2, EIF2S3, MMRN2, MRI1, HSPA1B, CD9, PROS1, SLC22A13, SLC3A1, SNCG, AKR7A2, PLAU, SERPINA1, PPP6C, CSNK2B, NSF, SDCBP2, USP14, HEBP1, CAPNS1, TM7SF3, GNAS, CCT3, SLC12A2, RAB3B, ABI1, ATP6V1H, SLC5A9, ATP6V1C2, SLX9, ARPC4, YWHAE, ITIH2, CGN, TXN, RSL1D1, STX7, GNA14, CBR3, PLSCR3, UBE2V1, ESYT1, GPD1, GDI1, SNRPD1, PPIL3, F11, CAPG, LCK, UPK3A, RAB35, TMCO1, LRRC57, SPPL2A, SLC29A1, THBS1, CYBA, NPEPL1, COPS4, LGALS3, SLC6A14, ABRACL, LYZ, SH3GLB1, ATP6V1C1, FGF1, KRT6C, STX4, MASP2, CPNE3, ETFA, TRIOBP, SHPK, SF3B3, ITGB4, DPP7, CAB39L, SYNJ2BP, DUOX2, ITLN1, ARSL, ZNF432, VPS36, NIBAN2, REL, IGL, ATP6V1E1, GPRC5B, ACAT2, CAB39, RGN, MLPH, ROGDI, RHOF, CD177, ANXA11, PFKP, PHACTR4, PSMC4, SQSTM1, ASPDH, SERPINA3, PDIA6, PCTP, EVPL, AP2B1, PGLYRP1, NUDT4, SCRN2, HPCAL1, RPSA, EIF3A, GPX1, TST, CHMP5, LTA4H, CSNK1G2, CHMP4C, CNN3, CCDC33, PPP2R1A, FOLH1, UBA52, SNX1, RACK1, AP1G1, CTSA, PLS1, MYH14, F5, FAM81B, LANCL1, CCT8, TUFM, BPNT1, NIT2, SVIP, STRAP, FTH1, CRB2, BCAM, SRI, PBLD, SPON2, RRAS2, GPD1L, GANAB, WDR82, RIDA, TNPO1, PADI3, H3C15, BPGM, PRKAA1, GLB1, TPP2, TMED3, IGLL5, MARCKS, PGRMC1, LMAN2, EIF3L, CZIB, HNRNPF, RAB2A, GALC, PGM1, SLC22A6, SLC4A1, CDIPT, AMBP, FAH, CUBN, LAMP2, HSPA4, TSN, PALM2AKAP2, MTHFD1, GPT, TMSB4X, ESPL1, TJP2, PDCD6IP, RPS6KA3, PRKAR1A, PLS3, DDAH2, GAPDH, SLC5A10, CDC42BPB, PARP4, NQO2, ITGB3, CTDSPL, PEX11B, NEDD8, CACYBP, BLVRB, TBC1D10B, ANO6, CPM, MOB1A, TXNDC17, PLEKHF2, PEPD, ALDOC, PCBD1, SLC22A8, F2, RPL9, RPS6, RPL35, CYSRT1, ALAD, KRAS, PTGR1, NHLRC2, CYTH1, RTN4, HAAO, HSPD1, AKR1D1, TTC21B, HSPA2, PPM1A, SYNCRIP, C8A, MYO5A, PFKL, TGM2, TMEM165, RPS11, TGFBI, DHRS11, AP3B1, SLC23A1, CAP1, SH3GLB2, EPHX1, TUBB, CLIC1, ATP6V0A4, ENO2, THAP4, TAGLN2, LAMTOR1, ACY1, PTMA, RPS18, ANXA9, PLEKHF1, PFDN1, HPX, ICAM3, NAMPT, WASL, VKORC1, PI4KA, COPZ1, HSP90B1, ESD, ACOX1, NUDT21, FXYD2, MYL12A, DNAJB13, EEF1D, OGA, UAP1L1, UEVLD, SLC28A1, CTSB, SERPINB6, ATP2B1, KIF3B, MBOAT7, RAB11A, MYL1, UBE2M, SPP1, SERPING1, ARL8B, SELENBP1, CTSL, HOMER1, ERO1A, MYO5C, AMY2B, NCK2, MAT2A, RIPOR1, COASY, SNX18, AKR1C3, RAP1A, PAK4, EML2, AARSD1, RAB17, MINDY1, AIFM1, NUDT5, FSCN1, MAPK1IP1L, SLC7A5, GPRC5A, RABGGTA, PPP2CA, CFL1, ACTG1, WDR37, BANF1, TBCB, ALPI, DYNC1I2, HS1BP3, PARK7, EPHX2, PYGB, TTC38, ARPC5L, PRCP, SLC3A2, ASPH, ALDOA, ALDH7A1, ATP6V1A, CST3, S100A2, PLEC, YWHAG, COPS3, UBA6, QPRT, COPE, SLC44A1, VASN, SDCBP, HABP2, LXN, RAB11FIP5, MPDZ, JUP, MDH1, BRK1, RILPL2, PRKCD, NAPSA, DUSP3, DBI, PDGFRB, GMPPB, DNAJC5, GSTA1, MYO7B, S100P, PCK1, HSPA12A, HSD17B2, IFT70A, COL18A1, RHCG, ARF6, PGCKA1, TMEM109, XPNPEP1, YKT6, OSBP, UBE2D2, RNH1, EIF3K, PRKCZ, CHMP6, MUC4, TMED10, IL18, GPX2, CEACAM5, ACTN1, PTBP1, PTPRO, CLTRN, AOC1, RAB1A, TSPAN15, WBP2, DCPS, ALDH16A1, SAMM50, BSG, TOM1L2, DLD, ITIH1, RAB3D, PSMC2, SPINT2, GALE, AKR1B10, SGPL1, PEF1, RPL30, STOM, PSMA5, AK1, LYPLAL1, LAMTOR2, SYK, GLMN, AK2, CPPED1, TWF1, MAL2, TXNL1, SLC30A7, ERAP1, UBE2O, PABPC4, SKAP1, KIFAP3, KRT1, MAPRE1, ACACA, UMPS, ENOSF1, ARPC1A, VPS45, ADCY5, RAN, SLC2A1, SLK, JPT1, ASL, ELOB, PKN2, PFN1, ATP5PB, EFR3A, DIAPH1, HBA1, PLCB1, GLO1, CYFIP2, B4GALT5, PIR, ACP1, ASS1, SHTN1, CRB3, CPN1, CPB2, VPS4B, RPL4, LYPD3, CACNA2D1, CSNK1A1, SLC4A4, FNBP1L, SMIM5, TMEM63A, ASAH1, ALDH1A1, IQGAP1, ELANE, CD276, STK25, EIF5B, TYMP, UBTD1, PPIB, RALB, ALPL, RAB8A, HSPG2, F11R, KCTD12, RAPGEF3, TOP1, PDCD6, NAP1L1, ANXA10, PNPO, CP, LDHA, CFB, MYH10, FAM151A, AK9, TKFC, BCAS1, NSFL1C, RHEB, LMAN1, PLCB3, ROCK1, DDAH1, CR1, ANXA13, CMAS, PCBP1, OTUB1, GNB1, RAB21, TOGARAM1, GNAI3, HNMT, RBBP4, DPYSL2, ARL15, S100A16, PABPC1, RPS21, NUDCD2, ATIC, PPME1, RAP1GDS1, DYNLRB1, TUBA4A, FRK, KIF3A, GBE1, NUTF2, ANXA2, HSPBP1, ATP6V1G1, ARPC5, RPS15A, NPC2, CYSTM1, HNRNPH1, PGD, HPGD, ENOPH1, HGD, DHRS2, ETF1, CEACAM7, SLC6A19, STAM2, RPS8, CLDN4, PCBP2, ADSS2, GSTA5, GGH, PPCS, APOH, CEACAM1, RDX, ABHD14B, CBR1, TES, MYO1C, SERPINF1, BLVRA, PSMD3, SQOR, PSMA4, AKR1B1, C5, TLN1, PPIA, SNRPN, ALDH8A1, PYCARD, CAPN5, RAB5C, FBLN1, AP1B1, HEBP2, KIF13B, STK26, CLTC, UCHL3, EIF3C, XPNPEP2, ATP6AP1, RPL32, C11orf52, GNA11, PGAM1, NAGA, ERGIC1, KLK2, VTA1, SIGLEC16, RHOC, AFDN, PSMD2, LLGL2, H3C1, PPP1R9A, GNPDA1, PGLYRP2, RAB11FIP1, SCCPDH, RAB8B, FPR2, PGM2, PON1, RRAS, ACADVL, NDRG1, UBE2L3, SERPINA5, DARS1, TMEM43, AHNAK, GIPC2, APOA4, RAC2, HYAL1, PHB1, DDX39A, DYNC1LI2, STAMBP, HSPE1, LHPP, DDT, TAOK1, MIPOL1, MAOA, ITGA3, ENTPD3, TWF2, H2AZ2, TUBA1C, PEBP1, DDX3X, RPS4X, SRC, CHMP4A, ARL1, MVB12A, P4HB, BHMT2, TMOD3, FTL, RPN1, APOB, RPL27A, CAT, CAPS, VAMP3, F12, AHCYL1, PLEKHA1, ARL13B, APOM, MAP2K1, RAB23, CTNND1, DERA, TUBA1A, DNM2, RPS19, DYNC1LI1, GLOD4, EEF2, NPHS2, PROM2, NHERF2, C4BPA, PITPNA, CD47, RAB9A, CD58, SERPINA4, ANXA7, PLCD1, PODXL, PRPF19, PSMA1, SH2D4A, DEFA3, TARS1, ARPC3, CHMP1A, EIF4H, CCT2, S100A10, CHMP1B, SLC17A5, VDAC3, SAR1B, CPQ, CD63, EHD1, SLC22A11, SAA4, GCN1, CCT6B, NQO1, CAMK2D, STK39, ITGA2B, AKR1C1, DDX1, LRP2, ARL8A, SULT1C2, HSP90AB1, TBK1, BOLA2, ACTR2, FHL2, PSMD4, ZNF268, ENPP6, YES1, PSMA2, CPNE1, ITM2B, AGT, GNG12, C1QA, BABAM2, TPP1, PAFAH1B3, MAPK15, ARF1, HBD, GJA1, GMFB, PATJ, GSTO1, AQP2, FGD3, MFGE8, SYNGR2, CCM2, OLA1, GSTP1, SDC1, STK11IP, MCTS1, ATP6V0D2, CAND1, ADH5, ARHGAP1, ISYNA1, PLPP2, GMPR2, TP53I3, ZDHHC20, TAX1BP3, PAK2, DAB2, CKMT1A, RAB29, TSPAN6, POR, HNRNPU, RAB22A, EIF3I, MGST1, TUBA1B, GLRX, CPE, GOT2, HPRT1, MAT2B, UACA, KHK, ACSL3, SLC44A4, SERPIND1, EHD4, PRDX2, DDX17, ACSL4, CUL2, LBP, GSTA2, SNRPF, ITGA5, NARS1, PSMD11, VDAC1, GYPA, SLC31A1, AP2A1, PCNA, DUSP23, PGLS, SERPINB3, STXBP2, CDC37, KCNJ1, PIGR, EIF1, BCAP31, PSMB6, UBA1, ZNF185, ITIH3, ATP12A, VCL, APPL1, CSPP1, APRT, AGL, DAD1, SLC1A5, SLC22A2, PDCD5, PLCG2, GSTT1, PIN1, FLNA, ITGAM, TXNDC5, RHAG, EPB42, ITIH4, CSTB, TUBB2B, RASAL1, REPS2, FGD4, SH3BP1, H3-3A, AZGP1, DPEP1, RPLP1, PSMC3, HSPA8, APEH, ACTA1, EIF4A1, KATNAL2, MPZL2, UTY, SLC12A3, IFT46, PAICS, HBB, MITD1, PGM3, TMT1A, FLNB, EIF3B, LASP1, ILF3, NPEPPS, LCP1, GNAQ, EPS8L2, RHOB, SNX2, SHMT2, PROZ, LRBA, MYO6, SERPINF2, INF2, PLEKHG3, OSTF1, PSMD7, PSMB4, PLP2, KPNA5, PSME4, RAB39A, EIF6, CRYAA, MYLK, SNX9, PIP4K2C, FLOT2, TACSTD2, CBLL1, CFL2, KRTCAP3, PYGL, DOCK7, IGFALS, PLPBP, SLC7A8, CARMIL1, LGALS1, C9, NAPA, SLC13A2, RBP5, SNAP23, CTSG, DSTN, GFUS, CDCP1, TPT1, VMO1, RPS23, RAB10, SHMT1, BHMT, ELAVL1, VPS37D, LRG1, ITPA, VPS35, STK10, ACE2, FABP1, RPS7, ATP6V1D, GSTM1, LGALS4, ALOX15B, SEMA3B, RPL5, S100A14, PHYHD1, RP2, AIF1L, AKR1C2, DYNLL2, PSEN1, PRMT5, B4GAT1, SLC22A5, GALT, PSMC6, PRKCI, PKM, SLCO4C1, HSPH1, UPK3BL1, ADIRF, ATP8B1, PSMA7, CLIC6, TMEM33, ACLY, SMPDL3B, NOS2, FASN, RPL23, SNRPD2, ABCB11, ABCF3, PPP1CB, KIAA1614, LAP3, GNS, ALDOB, AP2M1, SPTAN1, WDR72, STAT1, CYS1, GNB2, ECHS1, A1BG, NIT1, PSENEN, APOA1, GLTP, SLC4A2, CCT7, ZNRF2, SNX6, EXOC1, APCS, PPL, SLC2A5, PLLP, ACTBL2, EIF4E, STK24, CD151, SMIM24, PRSS8, CNIH4, ORM1, DPP3, DNAJB1, HINT1, SLC25A24, SUSD2, VCP, SURF4, BZW2, CDHR5, SNX5, ANXA4, ATP1B1, VASP, EFNB1, TPPP3, PREP, COL6A3, AKR7A3, CTTN, NT5C2, HNRNPD, ZC3HAV1, MIF, CCT6A, ANXA1, MYO5B, CUTA, CIB1, NAPRT, DMXL1, SH3BGRL3, ANXA3, SLC11A2, XPO1, PCYT2, GPR155, CLIC3, PDIA3, UPF1, SLC16A4, PHPT1, MEAK7, MACROH2A1, OPLAH, TRAPPC3, ARHGEF10L, GP1BB, PTRHD1, UGT1A10, WARS1, EIF3E, VPS4A, HADHA, TMEM59, FAHD2A, B2M, RHOA, AMN, EXOC4, CHMP4B, PDLIM5, VPS29, SLC25A11, STX2, NXF1, ALDH9A1, VPS25, SEPTIN11, MXRA8, EPS8, SLC9A3, GALM, G6PD, LAMP1, FLOT1, FBLN7, AQP1, ITGB2, NPM1, SLC2A3, SH3GL1, TMED7, STXBP3, VPS26A, EIF3H, AHCY, GFPT1, UPK1B, UFM1, ARHGDIA, NDRG3, SNX3, CTNNA1, TTYH3, GALK1, TOMM40, CD55, RENBP, FN1, CEACAM8, GIPC1, FGL2, CKAP4, RAB12, HK2, CNN2, KIF21A, VILL, UGDH, GSTM4, RHPN2, SUMO4, KIF5B, AIP, NF2, CDC50A, RBM14, TSPAN1, RAB13, FABP5, ASRGL1, RAB34, HP, IFT172, RPS5, CORO1B, RDH11, TM9SF4, AHSA1, FARP1, MPI, HNRNPA2B1, FABP3, COL15A1, CRABP2, HINT3, TOP2B, SLC25A6, PALM, HADHB, ERBB2, TPM3, LAMTOR4, DCTN1, KRT18, PTGR2, C8G, EGF, MTPN, PAFAH1B2, LSR, ACP2, FPR1, RPS3, RPN2, RPL3, TSPAN14, FGG, COPA, H4C1, VAMP8, PRKAR2A, HEXA, CUL4B, DNPH1, PTPN11, TMEM205, MME, KALRN, SLC5A2, TSTD1, SLC25A5, RARRES1, PALS1, SYPL1, GOT1, UBE2V2, RHOG, MBLAC2, BBOX1, MYG1, SYTL4, PPP1CA, EPX, TKT, DNAJB2, ARL3, CAPN2, CNDP2, PDLIM2, CEACAM6, PPFIA1, CRK, BDH2, RALA, GDA, UMOD, PACS1, MVD, EIF2S1, PRKAA2, EPRS1, TBC1D10A, YWHAQ, SLC25A3, RPS13, CSE1L, SLC16A3, SSH3, APOL1, PACSIN3, PSMB1, DPYS, CRACDL, PSMD12, BCR, LPP, PSMD6, EFEMP1, C1QB, EIF5, STXBP5, ANXA5, TSPAN3, GNAI1, CA1, GART, AHSG, AIDA, VDAC2, GLIPR2, PDE12, RPS14, EZR, YARS1, CMPK1, VIL1, MYO1D, KNG1, SOD1, CEMIP2, C8B, PDXK, GGT1, PAFAH1B1, F13A1, MAN1C1, DUOXA2, HPR, SULT1A1, FTCD, GMDS, NCSTN, GM2A, ARSB, FKBP1A, S100A9, CALR, ACP3, CHMP2A, UGGT1, ANXA6, SSR4, NUDC, OSTC, TUBB2A, SCRN1, COPS8, PSCA, ADH1C, ANXA8L1, HACL2, PFKM, RAB27B, LYPLA1, ATP6V1G3, GCA, DBNL, STK4, GNB4, CLU, FBP1, TMBIM1, ASPA, ZMPSTE24, GSS, CORO1C, CANX, ZDHHC1, GSDME, CRYM, HSPA6, CDC42, NPTN, BST1, CRABP1, DNAJC11, TPMT, LRRC47, LDHB, ATM, PSME2, ATP6V0D1, SRM, COBLL1, ANKS4B, ARSF, PSAP, MAPK1, RAB25, SMIM1, SNRPE, SPTBN1, MISP, NAGK, MUC1, FUCA1, ENO1, ITGB1, PSMD13, ATP5F1A, PSMA6, XRCC5, CD59, SFN, UPK2, MNDA, CYB5B, APOC3, ANPEP, TMEM192, CRIP2, C4A, MMP16, BIN1, SDSL, CD14, TFG, CAPN1, ATP5F1B, BKGD, SMAD5, PTH1R, YWHAZ, UFC1, RPL10A, KRIT1, HNRNPA1, TMSB10, ATP6V1F, TSPAN13, LY6D, ATP5PD, ITCH, SEC31A, MYOF, GLUD1, HSPA9, HSD17B11, UCHL5, CTSC, ABHD17C, SLC44A2, RPL14, SLC22A12, DDX19A, PLPP1, LMTK2, PRPSAP1, DBN1, EEF1E1, DIAPH2, RO60, C1QC, SLC47A1, SEC24C, ATOX1, GOLGA7, CNP, FERMT2, NAGLU, SERPINA10, SCIN, SLC5A8, CALM1, RPL8, AHNAK2, DCXR, GCLC, CRYL1, RAB5A, PPP1R12A, MIOX, CTSD, ALDH3B1, RPS9, TPI1, STXBP1, RAC1, MGAM, VARS1, RPS20, FARSB, SNX12, SLC2A2, FGB, RUVBL2, PTTG1IP, CTSH, PSME1, CXADR, DYNC1H1, RAB18, PKLR, AZU1, RCC2, GHITM, HK1, EEF1G, RAB5B, MTCH2, KYAT3, CDC42SE2, PSMB5, PLXNB2, STX3, NID1, STARD10, NT5C, RNASET2, IDH1, ISOC1, RBP4, HGS, RAB7A, VPS28, RPS16, C1R, RAB43, ACTR3, NANS, SEPTIN7, CTNNB1, CTDSP1, CSRP1, MGST2, DPP4, C6, IFITM1, ATP6V1B2, TTR, NAA25, LZTFL1, DSG2, C4B, CS, FGA, TSG101, APPL2, ARAF, PPP2R2A, ST13, BAIAP2L1, CRYZ, UBXN6, TCP1, SPAG9, MAPK3, MAN1A1, PTPRJ, CALB1, GPHN, TREH, AIMP2, GSR, DNPEP, MSRA, COMT, ERP29, PSMA3, CPN2, PLSCR1, HNRNPA0, RAP1B, TMC4, SYTL1, HSPA5, TDRD7, TM9SF3, SEC14L2, CPVL, INPP5E, KRT9, P2RX4, ATP6V1B1, USO1, EDIL3, CAPZA2, VAT1, IQGAP2, TRPV4, CLDN1, PDZK1IP1, CD2AP, DCTN2, USP5, RPL18, ESPN, EIPR1, SRP9, ACTN4, CCT5, RABEP2, ARHGAP18, LGALS3BP, AARS1, ITGB6, MGRN1, CYBB, IDH2, PAXX, CFD, ENPEP, UNC45A, RANBP1, UCHL1, MVP, EXOC8, CHP1, NINL, GNG5, GNAZ, F9, EIF4A2, IFT81, CNOT12, PPP1R7, TUBB8, STEAP4, ACE, TALDO1, SLC5A12, NIBAN1, H2AC6, SEPTIN9, HRG, EPS8L1, C7, RAB14, ALDH3A1, RUVBL1, PCMT1, UGP2, H2BC13, HSD17B4, THY1, DDB1, SULT1A4, RPS24, RNPEP, S100A8, PRDX1, PFDN2, CEP104, APOE, GRHPR, CDK5, FBP2, BLMH, HMGCS2, CD81, TAOK3, KPRP, CCT4, PDLIM1, CC2D1A, HSPB1, XRCC6, MARCKSL1, CAPN7, CORO1A, UPK1A, TMEM97, GSN, AOX1, PROM1, PDCD10, ITGA2, SLC5A1, RPS26, ARRDC1, VWF, HDHD2, DDX5, SGSH, HSD17B12, MDH2, CROCC, AP1G2, C3, DDOST, SERPINC1, CLIC4, SLC14A1, TMED9, IDI1, PTPN13, TRMT5, ACTR1A, IPO5, RPL24, EFHD1, ATP1B3, HPD, ARPC1B, SERPINB1, STXBP4, CYFIP1, BROX, TOM1L1, GAMT, IST1, NHERF1, PRKCA, PCYOX1, CA2, ACO2, RPLP0, SLC17A3, PRKAG1, BAX, GATM, SERPINB5, ARHGAP29, RPE, STX12, LRATD2, ADGRF1, MPO, PHB2, ILDR1, MON2, SLC15A2, MUC20, SH3BP4, GK, LTF, ACTB, WASF2, AGRN, TPM1, GPRC5C, SEC11A, ALDH4A1, GNAI2, EPCAM, KYNU, ACO1, TBCA, WDR1, DCD, TBC1D24, VTN, KHDRBS1, GSTM3, GET3, PDZK1, TOLLIP, TFRC, RPS3A, IL18R1, CDK18, PROSER2, RPS2, RNF13, ATP2A2, TSPO, RAB1B, BAIAP2, RPL35A, C1orf116, GNA13, SEPTIN2, FYB2, GDF15, KLK3, GMPPA, NME2, CCNY, CD44, VNN2, PRXL2B, SLC12A1, MPST, TF, CAPZB, SF3B1, PAH, NONO, CUL1, ABCB1, CNNM1, SRP68, S100A6, ADAM10, DHX15, ALDH1L1, NRDC, AP1M1, GCLM, IMPDH2, CAPZA1, ARL6, PBXIP1, NCKAP1, PLPPR1, HIP1R, NUCB1, GDI2, DCTPP1, TOM1, FN3KRP, CLRN3, QSOX1, PNP, SMAD3, SEC23B, GUK1, SPR, COL6A1, EIF2S2, RPL15, AP2S1, ITGA6, PLG, CNPY2, M6PR, UPK3B, FKBP4, GUSB, CHMP2B, PFN2, CYB5A, PA2G4, CYRIB, RARRES2, PTPRF, ATP6V0C, RBBP9, BGN, CYBRD1, CLCA4, ELOC, RAB6A, MBP, CD36, SFXN1, GNA15, SH3BGRL, MGAT1

Column: CAS-113-3120-s001.xlsx-Fig_2C-Unnamed_0
Caption: Details of excitation and emission wavelengths as well as voltages are described in the **Supplementary Materials and Methods**  Appendix S1  Click here for additional data file
Genes (59): HBA1, PROS1, CFB, AGRN, CA1, HP, NIBAN2, SPRR1A, PSCA, A2M, TACSTD2, MARCKS, DEFA3, ARHGDIB, SERPINA1, PLG, C9, CEACAM5, RAB27B, FGG, APOA1, SERPINC1, UGDH, EFHD2, UPK3BL1, CP, C4BPA, CRABP2, ANXA9, C1QB, AHSG, SERPIND1, APOB, CAPN5, CYSRT1, C1QC, SERPINF1, SERPINA3, APOL1, SLC2A1, PGLYRP2, C3, FGB, IGL, ANXA2, C4B, SDCBP2, TF, UPK3A, NME2, LRG1, ITIH4, SRC, TMSB10, F2, FN1, PDLIM1, ITIH2, CEACAM7

Column: CAS-113-3120-s001.xlsx-Fig_2D-Unnamed_0
Caption: Details of excitation and emission wavelengths as well as voltages are described in the **Supplementary Materials and Methods**  Appendix S1  Click here for additional data file
Genes (5): CEACAM1, CEACAM5, CEACAM6, CEACAM8, CEACAM7
